Paper: PMC12839565
Gene lists read by software from the paper's tables and supplementary files (Rummagene). Names were converted to human gene symbols, whatever the organism studied; row order is not kept.

Column: curroncol-33-00009.nxml-Table_1-Cell_Type
Genes (6): CD4, CD34, CD14, NCAM1, CD8A, CD19
